Source: Rummagene, which extracts columns of genes from supplementary tables. Genes are given as human symbols even where the study used another organism, and not in the table's order.

Genes (19): ABCB1 ABCC9 AGRN AQP4 CDH5 CLDN12 CLDN3 CLDN5 CTNNB1 F11R GFAP GJA1 JAM2 JAM3 KCNJ10 KCNJ8 OCLN SLC2A1 TJP1
Column: v1.xml-TABLE_1-Blood-brain_barrier_structural_integrity_and_transporters

Genes (21): ANGPT1 ANGPT2 DLL4 FLT1 KDR MDK NOTCH3 PDGFB PDGFRB S1PR1 S1PR2 S1PR3 S1PR4 S1PR5 TEK TNFSF15 VEGFA VEGFB VEGFC VEGFD WNT1
Column: v1.xml-TABLE_1-Angiogenesis_vascular_maturation_and_stability

Genes (16): AIF1 CCL2 CD34 CD3G CD68 IFNG IL10 IL1B IL6 MS4A1 NFKB1 NOS2 PECAM1 PTGS2 TFRC TNF
Column: v1.xml-TABLE_1-Neuroinflammation

Genes (9): ADM ARNT EPAS1 EPO FAS HIF1A HMOX1 HMOX2 LDHA
Column: v1.xml-TABLE_1-Hypoxia

Genes (6): DCX GRIA2 GRIA4 GRIN2A GRIN2B SYP
Column: v1.xml-TABLE_1-Neurons_and_neurotransmission

Genes (16): FN1 HSPG2 LAMA4 LAMA5 LAMB2 LAMC1 MMP10 MMP12 MMP2 MMP3 NID1 PLAT SERPINE1 TGFB1 TIMP2 TIMP3
Column: v1.xml-TABLE_1-Extracellular_matrix_deposition_and_remodeling

Paper: PMC5508216
